Source: Rummagene, which extracts columns of genes from supplementary tables. Genes are given as human symbols even where the study used another organism, and not in the table's order.

Genes (9): CX3CR1 TMEM119 CD80 ALDH1L1 P2RY12 CD163 TSPO PTPRC GFAP
Column: 41398_2023_Article_2630.nxml--Antibody_target
Caption: After pharmacological treatment with XBD**1**  Antibody Full-staining mixCD45CD11bF4/80TMEM119P2RY12CD163CD80CX3CR1GFAPIL-1βALDH1L1MHCIIC1qTSPO

Paper: PMC10611770
